Paper: PMC13535318
Gene lists read by software from the paper's tables and supplementary files (Rummagene). Names were converted to human gene symbols, whatever the organism studied; row order is not kept.

Column: can-26-0076_supplementary_tables_1-9_suppst1.xlsx-Supplementary_Table_5-ENSEMBL; can-26-0076_supplementary_tables_1-9_suppst1.xlsx-Supplementary_Table_5-SYMBOL
Genes (353): LRRC10B ZIC1 LMO3 FAM89A KCNN3 TBXT PIEZO2 ZNF486 CCND1 ABLIM1 ZNF521 SLC29A1 PTPRN2 SRCIN1 WHRN GATA3 AIFM3 PITX2 NPAS3 SP8 SARM1 GAD1 GRK7 PDX1 SH3RF3 OSR1 WNT5A H2AJ ANXA6 SIPA1 UNC13D CDH23 MACROD1 PRRX1 PADI2 GFI1 CDKL2 RTN1 TMEM106A MYO9B CD40 UBXN10 RARB LIME1 CLEC18A TNFSF13B ITPRIP AXIN2 RARG MECOM EN1 DYDC1 RIPK3 TFAP2D PGAP4 LIMK1 ACP5 NFIA DMRTA2 PDE6B GBX2 STAC FGF3 SHH ACSS3 SLITRK1 AARD CABLES1 GFRA1 SLC6A4 BATF SLFN11 C7orf25 DENND3 AFAP1L1 NKX3-2 ABCG8 ANKRD33B ELAVL4 TEX44 DLX1 ST6GALNAC5 TCF7L1 PSD2 TP53I13 HAAO ZBTB46 RHBDD1 ZNF671 DPP4 CTNND2 BCL2L11 LRFN4 EIF4A2 MCF2L2 UNC5CL CACNA1S SLC13A3 TMEM154 RPH3A KCNH3 LETM1 GFAP PLIN2 FOXA2 LPIN3 OLIG3 RIIAD1 CPXM1 EFNA4 FILIP1L RHOD LMNTD2 NT5C2 HES2 PKIA LAT2 FOXN3 DMPK ZIC4 PRMT2 PCBP3 ZNF568 NKX6-3 HOATZ HOXA10 MRPL34 CMTM3 FOXA1 KCNK9 TRIL ST8SIA1 LFNG SEPTIN9 CXCL12 HIC1 HOXD13 FABP5 RAB6C PXDN OCA2 TDRD5 PAPOLA ST6GALNAC3 ARPC1B TALDO1 NECTIN3 ZNF208 TBC1D30 ZNF385D TBX1 FGF8 FLT1 TTC34 HOXC9 EEF1A1 RNF130 ADAM8 HDAC7 BMAL1 PTP4A2 XKR4 CHST11 SBF2 R3HDML B3GAT2 PYDC1 PARVG LHX1 MEIS3 HOXD12 MAP1LC3B TMEM26 PRKCD OTP FOXE3 RFFL ZNF813 TRPS1 IRX3 NPY ID3 CHST2 SIM2 TTC6 LENG9 CLDN23 CRYGN SLC44A2 TCF21 RNF152 TLX3 RECK NDRG4 UNC5C STAT5A ABRACL LAMP5 DHX58 DACH1 RAI1 ANXA2 WNK2 PHOX2B METTL13 GNAQ TBX3 ARSG NFE2L3 TFAP2B TRIM58 ESPN CAV2 SV2A EVX2 FUOM RSPO2 EFHD1 DLG4 LEF1 FAM110A JAM3 RASIP1 SAMD3 C2CD4B OTX2 SH3PXD2A LSM4 ZNF600 NPFFR1 NT5E KCNK2 RAPGEFL1 TAFA4 ELAPOR1 FOXD1 RAX FGF19 LRRN2 TGDS SAXO6 FLI1 RNF145 PTPN18 PCDHGB4 IRX5 TFAP2A MT1A GJE1 SIM1 SPATA13 PTPRU BST1 ZNF662 ZNF808 MKNK2 DOK6 SGCE AMPD3 KCNJ2 EOMES CACNA1I ZYG11A NFIC EPHX3 RASL11B BICDL2 NRG2 SHF KLF16 SERPINB1 F2R CHPF2 KLRG2 SHISA3 SPHK2 FBRSL1 HNF1B NR1I2 IRAK2 SCRG1 CHRM1 KCP CUL1 TMEFF1 IZUMO1 PITPNM2 MAP10 PALD1 PLAAT3 FAM184B PDE1B MARK1 SPEGNB CEP170B IER2 SERPINB9 GFRA3 LRRC4 RNF220 KAT6B LPA BPI SKI ZBTB7B COL16A1 NRN1 A1BG ZNF69 HES5 SEZ6L2 KIF1A IGF2BP3 DNM3 GATA4 ZNF701 PDXK ONECUT2 CSMD3 ATP6V1B1 PAX6 RASSF2 TJP2 SOX9 AMIGO2 CRACR2B PRKAG2 SLC34A2 LMX1B STX8 CORO6 ZMIZ1 CPAMD8 NOVA1 RIMBP2 ANXA2R ATP6V1H IRX4 CLIC6 ZNF708 PRDM13 GPC5 TXNRD1 FBLIM1 PTGS2 MTHFD1L KCTD15 PIP5K1C CHAD OTX1 RBPJL SUN1 CHFR
